Gene lists read by software from the paper's tables and supplementary files (Rummagene). Names were converted to human gene symbols, whatever the organism studied; row order is not kept.

Genes (12): CALD1 FABP5 DSC2 CRYAB VIM CDKN2A MAD2L2 ATG5 USP1 TPGS2 PHGDH GABRP
Column: cancers-16-01173.nxml-Table_2-Gene

Paper: PMC10969223
